Source: Rummagene, which extracts columns of genes from supplementary tables. Genes are given as human symbols even where the study used another organism, and not in the table's order.

Genes (6): FTO, IGF2BP3, LRPPRC, WTAP, YTHDC1, YTHDF2
Column: 12935_2022_2456_MOESM1_ESM.docx-2-m6A_regulators
Caption: copy number variation (CNV), somatic mutation, and clinical information. The GTEx database includes over **1**  Additional file 1. Supplementary figures and tables

Paper: PMC8840771
